Source: Rummagene, which extracts columns of genes from supplementary tables. Genes are given as human symbols even where the study used another organism, and not in the table's order.

Genes (8): ATP7A, CARD11, IL6R, IRF1, MAPK8, NLRP3, TLR3, TLR5
Column: microorganisms-08-01041.nxml--Protein
Caption: detail, JNK1 (which is known to induce apoptosis [65,66]) was phosphorylated at site T183 (**Table 4**)  Phosphorylation changes in major immune and immunoregulatory proteins during S. Enteritidis and S. Heidelberg infection of chicken macrophagesS. HeidelbergCaspase-1NLRP3IRF1CARD11TLR5TLR3IL-6RCaspase-3Caspase-8MNKJNK1IkB-alphamTOR

Paper: PMC7409154
